Gene lists read by software from the paper's tables and supplementary files (Rummagene). Names were converted to human gene symbols, whatever the organism studied; row order is not kept.

Genes (11): SLC39A10 SLC39A8 SLC39A1 SLC39A12 SLC39A7 SLC39A11 SLC39A6 SLC39A13 SLC39A5 SLC39A14 SLC39A9
Column: nutrients-14-02526.nxml--Protein
Caption: (Table 3), composed of 10 members and encoded by SLC30A-(1-10) genes; and the ZIPs (**Table 4**)  Mammal ZIP proteins, phenotypes of KO or mutant animals and human inherited disorders associated with their mutationsSLC39A1SLC39A2SLC39A3SLC39A4SLC39A5SLC39A6SLC39A7SLC39A8SLC39A9SLC39A10SLC39A11SLC39A12SLC39A13SLC39A14

Paper: PMC9231024
